Paper: PMC6892132
Source: Rummagene, which extracts columns of genes from supplementary tables. Genes are given as human symbols even where the study used another organism, and not in the table's order.

Column: 13148_2019_Article_764.nxml--Gene_name
Caption: unadjusted p values < 0.05 for both analyses identified ten common CpG sites (Table **4**)  Annotations for the nine overlapping CpGs for the cisplatin-based chemotherapy (CBCT) model and metabolic syndrome (MetS) model for the 2000 CpGs with the lowest unadjusted p values < 0.05BCL3MX1LMCD1-AS1ELMSAN1GRHL1NXPH1ATP2A2
Genes (19): KDM3B, CCM2, CACNA1D, ZNF629, PRF1, ARHGAP39, PITPNM2, IMP4, PRKN, MFSD2A, DIP2C, TOM1L2, NCAM2, HPS1, ST6GAL1, RAB40B, CACNA1S, GRHL1, BAG4

Column: 13148_2019_Article_764.nxml--Gene
Genes (6): ATP2A2, MX1, GRHL1, MIDEAS, BCL3, NXPH1
